Source: Rummagene, which extracts columns of genes from supplementary tables. Genes are given as human symbols even where the study used another organism, and not in the table's order.

Genes (5): EDN1 SERPINE1 AGT EGR1 PTGS2
Column: oncotarget-08-96079.nxml--Gene_name
Caption: the template for RT-qPCR to evaluate of the relative mRNA levels of FOS, AGT, EDN**1**  Oligonucleotides used as primers for real-time RT-PCRFOS,AGTEDN1PTGS2EGR1SERPINE1β-ACTIN

Paper: PMC5707082
